Paper: PMC9842650
Source: Rummagene, which extracts columns of genes from supplementary tables. Genes are given as human symbols even where the study used another organism, and not in the table's order.

Column: 41598_2023_27826_MOESM3_ESM.xlsx-Sheet1-Genes
Caption: The detailed results of univariate and multivariate Cox regression analysis are shown in Table **S1**  Supplementary Information 3
Genes (59): CD27 CD274 CD276 CD28 CD40 CD40LG CD70 CD80 CD86 CTLA4 EDA EDA2R EDAR FAS FASLG HHLA2 ICOS ICOSLG LTA LTB LTBR NGFR PDCD1 PDCD1LG2 RELT TMIGD2 TNF TNFRSF10A TNFRSF10B TNFRSF10C TNFRSF10D TNFRSF11A TNFRSF11B TNFRSF12A TNFRSF13B TNFRSF13C TNFRSF14 TNFRSF17 TNFRSF18 TNFRSF19 TNFRSF1A TNFRSF1B TNFRSF21 TNFRSF25 TNFRSF4 TNFRSF8 TNFRSF9 TNFSF10 TNFSF11 TNFSF12 TNFSF13 TNFSF13B TNFSF14 TNFSF15 TNFSF18 TNFSF4 TNFSF8 TNFSF9 VTCN1
